Gene lists read by software from the paper's tables and supplementary files (Rummagene). Names were converted to human gene symbols, whatever the organism studied; row order is not kept.

Genes (19): SATB2, ESRRG, SYBU, EGFLAM, IGF2, RTN1, KCNK10, PHACTR3, PDE4B, BDNF, GATA4, RUNX1T1, LINGO1, PDE4D, CREB5, EIF4E3, RAPGEF4, CHN2, TRIM36
Column: srep30558.nxml--Gene
Caption: ranking list. The top 20 genes ranked by the total scores are presented in **Table 1**  Top 20 genes ranked by the total scores from reverse prediction analysisPDE4DESRRGLINC00461CHN2IGF2LINGO1SATB2RUNX1T1GATA4PHACTR3CREB5EIF4E3PDE4BSYBUKCNK10BDNFTRIM36RTN1RAPGEF4EGFLAM

Paper: PMC4964617
